Source: Rummagene, which extracts columns of genes from supplementary tables. Genes are given as human symbols even where the study used another organism, and not in the table's order.

Genes (7): AQP5 AQP8 AQP2 AQP4 AQP9 AQP3 AQP1
Column: fchem-06-00238.nxml--Gene
Caption: of miRNA interaction with AQP isoforms and the potential advantage for AQP-related pathologies (Table **1**)  Interaction of different miRNAs with AQPs in several pathophysiological conditionsAQP1AQP2AQP3AQP4AQP5AQP8AQP9

Paper: PMC6021494
